Source: Rummagene, which extracts columns of genes from supplementary tables. Genes are given as human symbols even where the study used another organism, and not in the table's order.

Genes (27): SLC51A, SLC25A24, ERBIN, TMOD2, RNASEK, WDR62, SMIM11, CEP57L1, EPHA2, CD8B, CCDC54, CIMAP2, DUSP26, CSNK1A1, SERPING1, GPER1, ANAPC15, NDP, NEK3, HOXA7, HAUS6, WDR25, KCNJ3, ALG10, SOX5, ALG9, KLHL20
Column: 41598_2025_22598_MOESM3_ESM.docx-0-Name

Paper: PMC12589545
